Gene lists read by software from the paper's tables and supplementary files (Rummagene). Names were converted to human gene symbols, whatever the organism studied; row order is not kept.

Genes (19): XBP1 IRF4 MITF STAT5A RBPJ MYC NOTCH2 ATF3 REL ATF4 ETV6 MAF TCF4 ETS2 RUNX1 MYBL2 IRF8 DDIT3 RUNX2
Column: 1476-4598-9-103.nxml--Gene
Caption: survival and migration. All of them are altered in LP-1K and/or LP-1D1b cells (Table **6**)  Genes coding for transcription factors displaying altered expression in LP-1 derivativesDDIT3ATF3XBP1IRF8RUNX1TCF4MITFNOTCH2STAT5AETV6MAFMYCETS2IRF4RBPJRELRUNX2MYBL2ATF4

Genes (13): BCL2 FN1 FHIT CD48 LTB HSP90B1 TUBB2B CDK6 FGFR3 TFRC CSN2 GAPDH UCHL1
Column: 1476-4598-9-103-S1.DOC-0-Gene
Caption: we used RNAs previously used for microarray hybridization. Primers for 36B4, CSN2, FGFR3, FHIT, HSP90B**1**  Additional file 1Table S1. Sequences of primers used for validation of microarray data by Q-PCR  Click here for file

Paper: PMC2881116
